Paper: PMC7897948
Gene lists read by software from the paper's tables and supplementary files (Rummagene). Names were converted to human gene symbols, whatever the organism studied; row order is not kept.

Column: CAM4-10-1091-s002.docx-0-Mutations
Caption: mutated genes (>5% of mutational incidence) at diagnosis are listed in Tables S1 and **S2**  Table S2  Click here for additional data file
Genes (15): ASXL1 ATM CREBBP CSF3R EP300 FAT1 FLT3 JAK2 KIT KMT2D NOTCH1 NRAS RELN SH2B3 TET2
